Paper: PMC6893364
Source: Rummagene, which extracts columns of genes from supplementary tables. Genes are given as human symbols even where the study used another organism, and not in the table's order.

Column: Table_3.XLSX-overlap-Unnamed_1
Caption: of PRAS40 (AKT1S1) with 14-3-3η was enriched in the PI3K_AKT_MTOR_SIGNALING pathway, as shown in **Supplementary Table 3**  Click here for additional data file
Genes (412): SPG7 CLPX EIF5A2 RPL18A PSMC3 DDOST IDH2 LTA4H PANK4 FKBP8 OTUB1 ESYT1 TAGLN3 ATP6V1D RHOA ERH ABHD14B ACTA2 PTGR1 FAHD1 COX5B RSPO2 BLVRA PSMB2 ATP5F1D RPL10A TPD52 CROCC ALDOA RAB5B HSD17B12 RPS10 USO1 ALDH4A1 HAUS5 NDUFS2 PPP5C SH3BGRL RBM14 MAPK15 FKBP2 ZBTB16 PSMA3 FTL CACYBP SMU1 MRPL48 RANBP1 RPS9 CS IDH3A GPX4 PCYOX1 MSN OCIAD2 RAB5C EML3 PPA1 HARS2 AP2M1 ARG1 SNRPD2 KIAA1671 TIMP1 FABP5 ELANE RAD54B CLTA ARCN1 GP1BB PSME2 FN3K G6PD EIF3L BLVRB ELOC FOLR1 AUH HNRNPL ABLIM1 PSMA4 CYB5B NCDN RTN3 XRCC5 SEC23A SUMO4 HDHD2 LNPK PRKCSH DBT SHMT2 HNRNPH2 ITGA2B YWHAG KPNB1 CFB PCBP2 ANKRD6 PRH2 HSPA4L ATP6V0C GOLPH3 PDHB PAFAH1B3 TWF1 MYL1 GSTM4 TXNRD2 FMR1 TXN PGM1 AK1 VAMP2 CAPNS1 EEF1D PSMA2 COPE SCGN BDH1 GRIPAP1 EIF3D RHOT1 ITIH1 HSPB1 GAA HAGH NUCB1 HIBCH AHCY HBG1 CTNNA1 RPL32 PNPLA6 CISD1 SCG3 DOCK7 HMGB2 BCKDHA TCEAL3 PSPC1 RPS4X MRPS14 TMED7 NLK SDHB GNPDA1 MDK ZCCHC3 ATP1A1 SLC25A5 MAPK8IP3 G3BP1 MRPS22 ACTR1B OXCT1 ELAVL1 BASP1 HDHD3 STRAP SYTL4 EEF1B2 NUP210 LMNA ISOC1 PDS5B DDX5 CRYL1 MRPL38 ALAD NSUN2 GSTO1 DGUOK EFHD1 RNF8 HSP90B1 SARS2 WDR1 GLO1 OPA1 HSDL1 RBBP4 GSTK1 TMEM65 ARL6IP5 FTH1 TRIM4 SUCLG1 KIF1A ACOT9 NAXE BCAP31 CFH FLNB SDCBP MACROD1 HYOU1 CAPRIN1 FLOT1 HINT2 TUBB1 YWHAQ DMAC2L TMED10 CISD2 DYNLL2 SLC23A2 HSDL2 NNT ASAH1 CNTN1 RBMXL1 RPL35 CLIC1 FN1 HNRNPA1 GRHPR PSMC1 FARSA TM7SF2 VPS52 CAND1 PRKACB FLOT2 KATNA1 MRPS12 OSBPL8 NUCB2 PCOLCE2 PRB2 OAT AKR1B1 PSMD11 MECP2 PSMB3 SERPINB6 EIF3I PGAM2 PCM1 SUGT1 HSPA1A RPL24 TRIP13 FIS1 SCG2 SRCIN1 DYNC2H1 HSPE1 EWSR1 VPS16 TFAM ACTR3 RAB3A PUM2 GOT1 ACSF2 TXNL1 HACD3 TLN1 PTGES2 UBE2I MYDGF ALDH9A1 RAB2A ADD1 MAPK3 MYCBP2 TPPP3 VAPA ISOC2 ACBD3 SYP ALDH6A1 PGRMC1 PUF60 PRKAR2A LRCH4 RPL23A SNU13 BCKDHB GLG1 LUM CHCHD2 GDAP1 PAM16 SRI SPRYD4 DYNC1I2 COPB2 PFDN2 HSPD1 COXFA4 PDCD6IP CRABP1 IMPA1 FGA LASP1 SELENOH GORASP2 CBR4 PSMD3 DNM2 NCKIPSD LRCH2 ATIC PCBP1 CSTB NDUFA12 ATP6V1C1 SEC31A SNRPN FUS NCAM1 ATP5MF USP35 ADPRS SF3B3 MAPRE3 NACA GC EML2 GAR1 MAP7 CDC42BPB PGD CPNE1 PSMB5 PSMD4 ACOT1 RRM2B GDI1 RARS1 DTD1 KLC2 GSTP1 NAPB PRKRA PA2G4 FAM162A RAE1 COL6A2 CHGA LIMA1 RPS17 PLEKHG5 FKBP4 PSMD12 CALML5 SH3BGRL2 ANXA1 AKT1S1 PDXP VPS26A PC CHMP4B PAFAH1B1 COPS7A EFTUD2 SEC24C FARSB ARF1 TAGLN2 PDXK ERO1A ANXA6 SRSF6 CAMK2G PFN2 GTF2I PSMA5 SYT5 VAT1L DNPEP PSMC4 HRG NUCLEOLIN RPL35A AKR7A2 PDCD6 CAP1 ACADSB ERP44 MRPL12 CNPY2 DNAJC11 CDC37 STOM LXN NCF2 SPTBN2 PRPF19 HNRNPF SSB PSMB1 CANX TMED4 MOV10 AP3B2 ECHDC2 OSBPL6 NARS1 GOLGA2 TTR REEP5 VKORC1 MAP1LC3A KRT18 PSMD7 ADD3 SNRPE OCRL COPS6

Column: Table_2.XLSX-Sheet1-Unnamed_1
Caption: identified in pituitary oncocytoma. Of these proteins, 443 were identified as 14-3-3η binding proteins (**Supplementary Table 2**)  Click here for additional data file
Genes (254): NCAM1 CS RBBP4 XRCC5 OPA1 USO1 ACTA1 UBE2I GAA EIF3I RBM14 CFB DTD1 WDR1 PAFAH1B1 HSDL2 ALDH9A1 PRB2 PDXK HRG ERH FGA HNRNPL KATNA1 RSPO2 MT-ATP6 EIF3D NCDN G3BP1 PSME2 ATP6V0C GDAP1 ARG1 SRSF6 MYDGF VPS52 CAP1 TRIM4 NSUN2 OAT CHGA BLVRB FKBP8 CDC42BPB RPL10A AP3B2 MROH1 BCAP31 ESYT1 SMCO2 MT-CYB LXN ISOC2 CLIC1 AHCY COX5B FUS G6PD ABCD2 TMED7 ACSF2 PTGR1 PAM16 CAVIN2 PCBP1 RAB3A ARCN1 KPNB1 TXNL1 HACD3 GSTO1 RNF8 ARF1 OTUB1 TPD52 NCF2 YWHAQ CNPY2 REEP5 ELOC CBR4 MOV10 PSMD4 PDCD6 NLK MAP7 CDC37 PUF60 RHOT1 CYB5B EEF1D RAB5C ISOC1 RHOA EIF3L HSP90B1 NIPSNAP2 DOCK7 TLN1 HSPD1 PDS5B COPS7A SELENOH VAPA FLOT2 SCGN RPS4X PGM1 NUCLEOLIN ANXA6 COPE PDHB SMU1 GDI1 FLNB FKBP4 BDH1 HAUS5 HSPB1 DNPEP ACAA1 EML3 LIMA1 GSTP1 CROCC PCM1 PA2G4 ARL6IP5 CLPX FIS1 HINT2 SLIRP TPPP3 OCRL PUM2 PKM AKT1S1 MAPK15 HDHD2 FN3K SDHB RAB5B PFDN2 DYNC2H1 PSMD7 DMAC2L SUMO4 GP1BB CRYL1 FKBP2 GOLPH3 TUBB4A HSPA1A PPP5C DNM2 ASAH1 COPB2 PLEKHG5 NACA NUCB2 PGAM2 LRCH4 SYNC NCKAP1 NT5C3B ANXA1 STOM SLC25A5 FOLR1 NUCB1 PRPF19 HMGB2 IMPA1 ERP44 GSTM4 DNPH1 PSPC1 CPNE1 GRHPR YWHAG TFAM GTF2I HSDL1 RRM2B BASP1 ITIH1 SPRY4 TWF1 SCG3 ACOT9 ATP6V1D FMR1 LRCH2 MECP2 PRKRA ACTR3 KLC2 MYL1 EWSR1 ALYREF SNRPD2 TXNRD2 EEF1B2 DGUOK LUM SYTL4 CISD1 CAND1 HBG1 TMED4 SCG2 EFHD1 GSTK1 FABP5 ADD1 GAR1 RTN3 PANK4 BLOC1S1 VAT1L HNRNPF VPS16 HYOU1 AP2M1 ALDH4A1 MAPK8IP3 DDX5 FAHD1 COPS6 LMNA SF3B3 TIMP1 PTGES2 HDHD3 IDH3A SYT5 VAMP2 PCBP2 KIF1A RAB2A CNTN1 LASP1 PSMD3 ACBD3 HIBCH ERO1A UQCRQ STRAP FN1 CISD2 HAGH SPG7 ACOT1 GPX4
